Paper: PMC9886283 (part 123 of 238)
Gene lists read by software from the paper's tables and supplementary files (Rummagene). Names were converted to human gene symbols, whatever the organism studied; row order is not kept.

Column: Table1.XLSX-target_module_dn_symbol-Unnamed_79
Caption: Click here for additional data file
Genes (2400): AAGAB AAMDC AATF ABCA8 ABCC9 ABCD1 ABCD2 ABCE1 ABCF3 ABHD18 ABHD4 ABHD6 ABL1 ACACA ACAD8 ACADVL ACAP1 ACAT2 ACBD4 ACKR4 ACLY ACOT9 ACSF2 ACSL5 ACTB ACTL6B ACTN3 ACTN4 ACTR10 ACTR2 ACVR1 ACVRL1 ADA2 ADAM23 ADAMTS3 ADAR ADARB2 ADD1 ADGRA2 ADGRE5 ADGRL3 ADGRL4 ADH1A ADH5 ADI1 ADISSP ADK ADNP2 AFF1 AFG3L2 AGBL2 AGFG1 AGFG2 AGO2 AGO4 AGRN AHCY AHI1 AHSA1 AIDA AIMP1 AIMP2 AJAP1 AK2 AKAP11 AKAP5 AKAP7 AKR1B1 AKR7A2 AKR7A3 AKT1 AKT3 ALDH1L1 ALDH4A1 ALDH6A1 ALDOA ALDOB ALG6 ALG8 ALOX5AP ALPK1 AMD1 AMIGO2 AMOTL2 AMT ANAPC1 ANAPC10 ANAPC13 ANAPC15 ANAPC5 ANG ANGEL2 ANGPTL2 ANKMY1 ANKZF1 ANOS1 ANP32A ANXA11 ANXA2 ANXA5 ANXA7 ANXA9 AP1AR AP1G2 AP1S1 AP1S2 AP3B2 AP3M2 AP4E1 AP4S1 AP5M1 APBA2 APBB1 APBB1IP APEX1 APIP APLNR APLP1 APOBEC3G APOBR APOD APP APPBP2 AQP7 AQP9 ARAP3 AREL1 ARF1 ARF5 ARFGAP1 ARFIP2 ARGLU1 ARHGAP12 ARHGAP19 ARHGAP44 ARHGDIA ARHGDIB ARHGEF16 ARHGEF2 ARID1A ARID3B ARID4A ARID4B ARID5A ARL1 ARL15 ARL4C ARL6IP1 ARMCX3 ARNT ARPC1B ARPC2 ARPC3 ARPC4 ARPC5L ARPP19 ART4 ASCC3 ASF1B ASGR1 ASH2L ASIC3 ASMTL ASNS ASNSD1 ASPM ASTE1 ATF1 ATF2 ATF6 ATF7IP ATG13 ATG9A ATIC ATP13A2 ATP13A3 ATP1A1 ATP1A2 ATP1B1 ATP2A2 ATP5F1E ATP5MC1 ATP5MC3 ATP5MF ATP5PB ATP5PD ATP5PF ATP6AP2 ATP6V0E2 ATP6V1D ATP7A ATP8A1 ATP8A2 ATXN10 ATXN7L3B AUH AURKA AURKB AZGP1 B3GALT4 B4GALT5 B4GALT7 B4GAT1 BABAM1 BACH2 BAD BAG3 BAIAP3 BATF BAZ1A BAZ2B BBLN BBOF1 BBS9 BCKDK BCL7A BCLAF1 BECN1 BGN BICD1 BID BIRC5 BLCAP BLM BLZF1 BMAL2 BMERB1 BMP2K BNC1 BNIP3L BOP1 BRAF BRAP BRCC3 BRD8 BRINP1 BRINP3 BRSK2 BRWD1 BSDC1 BSN BTBD1 BTBD2 BTBD8 BTD BUB1 BUB1B BUB3 BUD23 BZW1 C14orf93 C19orf53 C1QA C1orf35 C2CD5 C2orf68 C3AR1 C4BPA CA4 CAAP1 CABP1 CACNA1C CACNB1 CACNG2 CACNG3 CACTIN CACYBP CADM3 CALB2 CALCOCO2 CALR CAMK1 CAMK2N1 CAMKV CAMP CAMSAP2 CAMTA2 CAP1 CAP2 CAPN11 CAPN15 CAPZA2 CAPZB CARD8 CASC3 CAST CAVIN1 CAVIN3 CBFB CBLB CBLC CBX3 CCDC106 CCDC121 CCDC22 CCDC28A CCDC59 CCDC81 CCDC86 CCL8 CCN2 CCNA2 CCNB1 CCNB2 CCND1 CCNF CCNG1 CCNH CCNL1 CCR5 CCT2 CCT4 CCT5 CCT6A CCT8 CD14 CD151 CD248 CD302 CD34 CD44 CD48 CD53 CD59 CD74 CD79A CD82 CD83 CD86 CD9 CD93 CDADC1 CDC20 CDC23 CDC27 CDC6 CDCA3 CDCA4 CDCA8 CDH6 CDH9 CDIP1 CDK1 CDK16 CDK19 CDK2 CDK20 CDK2AP1 CDK4 CDK5R2 CDK7 CDKL1 CDKN2B CDKN3 CDT1 CEACAM1 CEBPB CELSR1 CEMIP2 CENPB CENPI CENPN CENPU CEP43 CEP55 CERS4 CETN3 CFAP44 CFAP46 CGGBP1 CGREF1 CHAC1 CHAF1B CHD9 CHEK2 CHERP CHI3L1 CHIC2 CHKB CHMP1B CHMP3 CHMP4A CHMP6 CHMP7 CHPF2 CHPT1 CHRNA10 CHST1 CHST11 CHSY1 CIAPIN1 CIC CINP CITED2 CKAP2 CKS2 CLCN2 CLEC16A CLIC4 CLIP2 CLK3 CLMN CLN6 CLP1 CLTB CLTC CLUH CMA1 CNDP2 CNKSR2 CNNM1 CNNM4 CNOT1 CNOT9 CNPY2 CNR2 CNTN1 COA1 COA4 COASY COCH COG4 COG7 COL15A1 COL16A1 COL17A1 COL4A1 COL5A1 COL5A3 COL6A1 COL8A2 COL9A1 COLEC12 COMMD3 COMMD4 COMP COPA COPB1 COPB2 COPS4 COPS7A COPZ2 COQ2 COQ4 CORO1B COTL1 COX10 COX15 COX16 COX17 COX5A COX6B1 COX7A2 COX7A2L COX8A COXFA4L2 CPLANE1 CPNE3 CPNE6 CPQ CRABP1 CREB5 CREG1 CRK CRLF3 CRMP1 CRTAP CRYL1 CRYM CSAD CSK CSNK1E CSNK2B CSPG4 CSPP1 CSRNP3 CST3 CSTB CSTPP1 CTBP2 CTF1 CTLA4 CTNNB1 CTNNBIP1 CTNND1 CTR9 CTSL CTSS CUBN CUL2 CUTC CUX1 CUX2 CXCL12 CXCL3 CXCR6 CXXC4 CYB561D2 CYB5A CYBC1 CYC1 CYFIP1 CYP27B1 CYP2J2 CYP4F11 CYRIB DAP DAPK2 DAZAP1 DBR1 DCAF10 DCAF15 DCAF4 DCBLD2 DCK DCTD DCTN3 DCUN1D2 DCXR DDAH1 DDHD2 DDI2 DDN DDX10 DDX11 DDX24 DDX39A DDX43 DDX46 DDX50 DDX54 DDX56 DECR1 DECR2 DEGS1 DENR DEPP1 DERL1 DFFB DGCR2 DGKZ DGUOK DHCR24 DHCR7 DHFR DHRS7 DHX9 DICER1 DIMT1 DIO3 DIPK1A DIS3 DKK3 DLD DLG3 DLGAP5 DLX5 DMAC2 DMPK DNA2 DNAAF1 DNAAF5 DNAH17 DNAH6 DNAI7 DNAJB1 DNAJB9 DNAJC10 DNAJC12 DNAJC28 DNAJC3 DNAJC8 DNAJC9 DNMT1 DNMT3A DNTTIP2 DOCK4 DOCK6 DOCK9 DOK5 DPH2 DPM1 DPYD DR1 DRAP1 DRC11 DRC9 DSC1 DSC3 DTL DTX3 DTYMK DUSP1 DUSP26 DUSP3 DUSP4 DUSP6 DYM DYNLT3 DZIP3 E4F1 EBNA1BP2 EBP ECHDC1 ECHS1 ECI2 ECPAS ECT2 EDC4 EDN1 EEA1 EEF1A1 EFCC1 EFHC1 EFHD2 EFNB1 EFR3A EFR3B EFS EGFR EHD4 EHMT1 EIF1 EIF2AK1 EIF2AK2 EIF2B1 EIF3B EIF3E EIF3I EIF3J EIF3K EIF4A3 EIF4B EIF4EBP1 EIF5 EIF6 ELAPOR1 ELAVL3 ELAVL4 ELK1 ELK3 ELMO2 ELOVL6 EMC3 EML1 ENAH ENDOG ENGASE ENO1 ENOPH1 ENPP1 ENSA EPB41L2 EPHA2 EPHB1 EPN2 EPRS1 ERBB2 ERBB4 ERCC6L ERCC8 ERF ERGIC2 ERH ERI2 ERICH1 ERMAP ESR2 ESRRG ETF1 ETFB ETNK1 ETNK2 ETS1 EWSR1 EXOC5 EXOSC4 EXOSC8 EXOSC9 EXTL1 EXTL3 EYA2 EZH2 EZR FAAH FABP5 FABP7 FADS2 FAF1 FAHD2A FAM117A FAM131B FAM149A FAM162A FAM168B FAM193A FAM222B FAM53C FANCI FANCL FARSA FASTKD4 FBL FBLN1 FBLN2 FBXL18 FBXL6 FBXO21 FBXO34 FBXO7 FBXO9 FCGR2A FCGR2B FCHO1 FCMR FCN1 FCN3 FCRL2 FEN1 FEZF2 FFAR3 FGF1 FGF12 FGF7 FH FHL2 FIBP FILIP1L FIS1 FKBP10 FKBP15 FKBP1A FKBP1B FKBP2 FKBP3 FLOT1 FLOT2 FLRT2 FLT1 FLT4 FMNL1 FMOD FN1 FNBP1L FOCAD FOLR2 FOLR3 FOSB FOSL1 FOXA1 FOXF2 FOXM1 FOXRED2 FPR2 FPR3 FRAT2 FRG1 FRMPD1 FRMPD4 FRY FTSJ1 FTSJ3 FUCA1 FUT1 FXR2 FXYD3 FXYD6 FXYD7 FZD1 FZD9 G6PC3 G6PD GAA GAB1 GABPA GABPB1 GABRA1 GABRD GABRE GABRG3 GAD2 GADD45GIP1 GAL GAL3ST4 GALE GAMT GAR1 GASK1B GATB GBP2 GCH1 GCKR GCNT3 GET1 GFOD2 GFPT1 GFUS GGCX GGH GGT5 GINS1 GINS2 GINS3 GIPC1 GJA1 GJA5 GLB1 GLI3 GLMN GLT8D1 GLYR1 GMDS GMEB1 GMFB GMPPA GNA11 GNA13 GNAI3 GNAS GNB2 GNE GNG5 GNLY GNPDA1 GOLGA1 GOLGA7 GOLGB1 GOSR1 GPAA1 GPALPP1 GPATCH2L GPC1 GPC4 GPHN GPR135 GPR153 GPR161 GPR20 GPR37L1 GPR63 GPR87 GPRASP3 GPRC5A GPRIN2 GPX1 GRAMD4 GRB14 GRB7 GREM2 GRHL2 GRIA2 GRIA4 GRIK4 GRIN1 GRK5 GRPEL1 GRSF1 GRTP1 GSDMB GSDMD GSK3A GSK3B GSPT1 GSS GSTK1 GSTP1 GTF2E2 GTF2IRD1 GTPBP3 GTPBP4 GTPBP8 GTSE1 H2AC6 H2AX H2BC12 H2BC21 H2BC5 HAAO HACD1 HACD3 HADH HADHA HADHB HAPLN2 HAT1 HCN2 HDAC1 HDAC3 HDAC6 HEATR3 HELZ HERPUD1 HES2 HEY2 HFE HIF1A HIF1AN HIGD2A HIP1 HIPK3 HIRA HJURP HK1 HLA-C HLA-DQA1 HLF HLTF HMG20B HMGB2 HMGCR HMGN3 HNRNPA1 HNRNPA2B1 HNRNPAB HNRNPD HNRNPDL HNRNPF HNRNPU HNRNPUL1 HOXA10 HOXA3 HOXA6 HOXA7 HOXC4 HPCA HPF1 HPGDS HPRT1 HPS6 HPSE2 HS1BP3 HS3ST3A1 HSBP1 HSD17B10 HSD17B11 HSD17B12 HSF1 HSP90AA1 HSP90B1 HSPA14 HSPA1A HSPA4 HSPA4L HSPA8 HSPB1 HSPB3 HSPD1 HSPH1 HTATIP2 HTATSF1 HTR1E IARS2 IBTK ICA1 ICAM1 ICAM5 IDH1 IDH2 IDH3A IDUA IER2 IFIT5 IFNAR1 IFRD2 IFT140 IFT22 IFT25 IFT46 IFT52 IFT74 IGF2R IGFBP4 IGSF9B IL10 IL17B IL18R1 IL18RAP IL21R IL2RA IL32 IL36R IL4R ILK ILKAP IMP3 IMPA2 IMPDH1 IMPDH2 INCENP INF2 INPP1 INPP5A INPPL1 INTS11 INTS15 INTS3 INTS5 INTS9 IP6K2 IRAK1 IRF1 IRF3 IRF7 ITGA10 ITGA2 ITGAE ITGB3BP ITGB7 ITGBL1 ITM2B ITPKB ITSN2 JAKMIP2 JMJD6 JPT1 JUND KALRN KANK3 KANSL1L KAT5 KAT6A KAT7 KBTBD11 KBTBD4 KCNA1 KCNAB2 KCNB1 KCNC1 KCNC4 KCNJ9 KCNK2 KCNMA1 KCNMB2 KCNQ2 KCTD15 KCTD9 KDELR2 KDM1A KDM2A KDM3A KDM6A KERA KHDRBS1 KIAA0319 KIAA0513 KIF14 KIF15 KIF17 KIF18B KIF20B KIF2C KIFBP KIRREL1 KITLG KLHDC2 KLHDC3 KLHL12 KLHL24 KLK1 KLK10 KLK13 KMT5A KNOP1 KPNA2 KPNB1 KRIT1 KRT14 KRT18 KRT23 KRT76 KRT9 KYAT3 LAGE3 LAIR1 LAMB2 LAMP1 LAP3 LAPTM4A LARP7 LASP1 LBR LDHA LDHB LDLR LEP LFNG LGALS3BP LHFPL2 LHX6 LIAS LIG1 LILRB3 LILRB5 LIMS1 LIMS2 LIN7B LIN7C LIPA LIPE LMAN2L LMNB1 LMNB2 LNPEP LONRF3 LPAR6 LPGAT1 LPXN LRIG2 LRP12 LRP1B LRP6 LRPAP1 LRRC8B LRRN2 LSM2 LSM3 LSM4 LSM5 LSM7 LST1 LUZP1 LY6H LYRM1 LYRM4 LYST LZTR1 MACF1 MACROH2A2 MAD2L1 MAD2L1BP MADCAM1 MAK MAK16 MALT1 MAML1 MAP1S MAP2K2 MAP3K12 MAP3K7 MAP4K4 MAPK11 MAPK3 MAPK9 MAPKAPK2 MAPKAPK3 MARK1 MARK2 MAST2 MAT2A MAU2 MBD4 MBOAT2 MC4R MCAT MCM3 MCM4 MCM7 MCPH1 MCRS1 MCTS1 MCUB MDC1 MDK MDM2 ME1 MECP2 MECR MED1 MED14 MED18 MED28 MED7 MED9 MEST METAP1 METTL1 METTL17 METTL9 MEX3D MGAT2 MGAT3 MGLL MGST2 MICAL3 MID1 MID2 MIER2 MIF MKI67 MKLN1 MKRN2 MLC1 MLEC MLH1 MLLT11 MLX MMD MMP15 MMP2 MMP24 MMP27 MMRN2 MOCOS MOCS1 MOGS MON2 MPC2 MPG MPST MPZ MPZL1 MRPL12 MRPL16 MRPL17 MRPL19 MRPL20 MRPL23 MRPL24 MRPL3 MRPL33 MRPL34 MRPL42 MRPL48 MRPL49 MRPL58 MRPS12 MRPS14 MRPS16 MRPS2 MRPS22 MRPS28 MRPS30 MRPS33 MRPS7 MRS2 MRTO4 MS4A4A MSL1 MSMO1 MT2A MT3 MTDH MTERF3 MTERF4 MTFR1 MTHFD1 MTHFD2 MTMR2 MTMR4 MTPAP MUC5B MXD4 MXI1 MXRA8 MYBL2 MYBPH MYC MYCBP MYF5 MYL12B MYLK3 MYO10 MYO16 MYO1D MZT2A N4BP2L2 NAA15 NAALAD2 NAB1 NACA NAGK NAP1L1 NAP1L4 NAPA NARS1 NAV2 NBL1 NCAM1 NCAPG NCAPG2 NCAPH NCAPH2 NCKAP1L NCOA6 NCS1 NDEL1 NDFIP1 NDNF NDUFA1 NDUFA5 NDUFA8 NDUFA9 NDUFAB1 NDUFAF3 NDUFB2 NDUFS4 NDUFS6 NDUFS8 NEB NEBL NECTIN1 NEFM NEK1 NEK2 NENF NET1 NF1 NFATC2IP NFKB1 NFKB2 NFKBIA NFKBIE NGLY1 NGRN NID1 NIN NIP7 NIPA2 NIPSNAP1 NIPSNAP3B NIT1 NIT2 NKX3-1 NMT1 NMT2 NNAT NOC3L NOC4L NOL8 NOLC1 NOP10 NOP14 NOP16 NOSIP NOTCH2 NOTCH4 NPC1 NPDC1 NPHP4 NPLOC4 NPM1 NPM3 NR2F6 NR4A3 NR6A1 NRAS NRCAM NRDE2 NRGN NRIP1 NRIP2 NRIP3 NRP2 NRTN NSA2 NSD2 NSG1 NSMF NT5C NTAQ1 NUAK1 NUCKS1 NUDC NUDCD3 NUDT1 NUDT18 NUDT2 NUP133 NUP188 NUP205 NUP37 NUP43 NUP54 NUP62 NUP85 NUP88 NUSAP1 NVL NXF3 NYNRIN OAS3 OGG1 OGT OIP5 OLA1 OLAH OLFML2A OPA1 OPLAH OPRL1 OR10H3 OR12D2 ORC2 OS9 OSBP OSBPL10 OSBPL9 OSER1 OSGEPL1 OTUD4 OVOL2 OXA1L OXLD1 P2RY10 P3H4 P4HA2 PACSIN3 PAFAH2 PAICS PAK2 PAK4 PALS1 PAM PAOX PAPPA PAQR4 PARD3 PARD6A PARN PARP1 PARP11 PARP16 PARP4 PARP8 PARVA PARVB PATZ1 PAX3 PAXBP1 PAXIP1 PBK PBX2 PCBD1 PCCB PCDHA9 PCDHB3 PCDHB6 PCGF3 PCK1 PCLAF PCLO PCM1 PCMT1 PCNA PCNX4 PCOLCE2 PCTP PCYOX1L PCYT1A PCYT1B PDCD5 PDE1C PDE4B PDE4D PDE6B PDGFD PDHB PDHX PDIA2 PDIA4 PDIA5 PDLIM1 PDLIM2 PDS5A PDS5B PDYN PDZD7 PDZRN3 PEA15 PEBP1 PEG10 PEX10 PEX26 PEX5L PFDN6 PFKFB1 PFKL PFN1 PGAM1 PGD PGLYRP4 PGM1 PGM3 PGPEP1 PGRMC1 PHACTR2 PHB1 PHB2 PHF11 PHF24 PHF8 PHGDH PI4K2A PIBF1 PIGN PIGT PIH1D1 PIK3C2B PIK3C3 PIK3CA PIK3R3 PIN1 PIP4K2C PIPOX PITRM1 PJA2 PKM PKN1 PLA2G4A PLA2R1 PLAGL1 PLAGL2 PLCG1 PLCH2 PLEKHA2 PLEKHF1 PLEKHG6 PLEKHH3 PLEKHM1 PLGRKT PLIN2 PLIN3 PLK1 PLK3 PLLP PLOD3 PLP2 PLPBP PLS1 PLXNA1 PLXNB3 PMEL PMP22 PMPCA PNISR PNKP PNMA1 PNMA2 PNMT PNOC PNP PODXL2 POFUT1 POFUT2 POGK POLA1 POLA2 POLD2 POLDIP2 POLDIP3 POLG2 POLR2D POLR2H POLR2I POLR2L POLR3C POLR3D POLR3E POLR3K POMP POP1 POP4 POPDC2 POU3F3 PPA1 PPA2 PPFIA3 PPFIA4 PPIA PPIE PPIF PPIH PPM1A PPM1E PPM1G PPP1CA PPP1CC PPP1R12A PPP1R14B PPP1R16B PPP1R37 PPP1R8 PPP2CA PPP2R1A PPP2R2A PPP2R5A PPP2R5E PPP3CB PPP4R1 PPWD1 PRAF2 PRC1 PRDM13 PRDM2 PRDX1 PRDX4 PREP PRICKLE3 PRIM1 PRKACA PRKAG1 PRKAR2A PRKCG PRKCSH PRKCZ PRKG1 PRKN PRKRA PRMT1 PRMT5 PRMT7 PROCR PRODH PROX1 PRPF18 PRPF4 PRPSAP1 PRR7 PRRG2 PRSS23 PRUNE2 PSAT1 PSG2 PSIP1 PSMA3 PSMA7 PSMB8 PSMC2 PSMD10 PSMD12 PSMD3 PSMD4 PSMD8 PSMD9 PSME1 PSME3 PSME4 PSMG1 PSMG2 PTBP1 PTCD3 PTDSS1 PTGES2 PTGES3 PTGIR PTGS1 PTOV1 PTP4A1 PTP4A2 PTP4A3 PTPN12 PTPN7 PTPRB PTPRF PTPRH PTPRK PTPRT PTPRU PTPRZ1 PTTG1 PUF60 PUM2 PURA PWP1 PYCR1 PYGL QDPR QSOX1 RAB11A RAB11B RAB11FIP2 RAB13 RAB26 RAB27A RAB3GAP1 RAB4A RAB5A RAB5B RAB6B RABEP1 RACGAP1 RAD54B RAD54L RAE1 RALGPS1 RANBP10 RANBP3 RANBP6 RAP1GAP RAP1GDS1 RAPGEF2 RARRES1 RARRES2 RASAL1 RASAL2 RASIP1 RBBP4 RBM14 RBM34 RBM42 RBM4B RBM6 RBMS1 RBMX2 RCBTB2 RCC1 RCC1L RCHY1 RCN3 RDH5 RECQL RECQL5 REEP2 REEP5 RELN REM1 RER1 RETREG3 REV3L RFC2 RFC3 RFK RFTN1 RFX3 RGCC RGS10 RGS14 RGS16 RGS5 RGS7 RHBDF2 RHCE RHOA RHOQ RIF1 RIOX2 RIT1 RMDN1 RMND5B RNASEH2A RNASEL RND1 RNF111 RNF125 RNF128 RNF144A RNF19A RNF220 RNF40 RNH1 RNPS1 ROGDI RORC RPA1 RPA3 RPH3AL RPIA RPL11 RPL13A RPL15 RPL17 RPL18 RPL23A RPL27A RPL30 RPL31 RPL32 RPL34 RPL35 RPL35A RPL36 RPL36AL RPL37 RPL4 RPL41 RPLP0 RPN2 RPP14 RPS12 RPS14 RPS15A RPS16 RPS21 RPS23 RPS24 RPS29 RPS4X RPS4Y1 RPS6 RPS6KA3 RPS6KA4 RPSA RRAGA RRAGB RRAGD RRM1 RRP1B RSAD1 RSBN1 RSRC1 RSU1 RTN2 RTN3 RUSC1 RWDD2B RXRA RYBP S100A4 S100A6 S1PR1 SAC3D1 SACM1L SACS SAFB2 SAMSN1 SAR1A SARAF SCAF8 SCAPER SCARB2 SCARF1 SCGB1D2 SCN3B SCNN1D SCO2 SCP2 SCRIB SCRN1 SCRN3 SDC1 SDF2 SDF4 SDHB SDHC SDR39U1 SDS SEC11A SEC14L2 SEC22A SEC23IP SEC24A SEC31A SEC61B SEC61G SEH1L SELENOT SELENOW SEMA4A SEMA4C SEMA4D SEMA6D SEPHS1 SERBP1 SERP1 SERPINB6 SERPINE1 SERPINE2 SERTAD3 SESN1 SET SETD3 SETDB1 SF3A3 SF3B2 SF3B3 SF3B4 SFPQ SFRP1 SFXN1 SGCG SGSM2 SH2B2 SH3BGRL SH3BP2 SH3GL3 SH3TC2 SHARPIN SHB SHFL SHISAL1 SHOC2 SHOX2 SIGIRR SIGLEC8 SIGLEC9 SIN3B SIPA1 SIPA1L3 SIRT2 SIRT4 SKA1 SKAP1 SKIC2 SKIC8 SKP2 SLAMF7 SLBP SLC11A1 SLC11A2 SLC12A6 SLC12A9 SLC14A2 SLC15A3 SLC19A2 SLC1A4 SLC22A17 SLC22A5 SLC25A1 SLC25A15 SLC25A22 SLC25A3 SLC25A5 SLC25A6 SLC26A6 SLC27A5 SLC28A3 SLC2A4RG SLC2A6 SLC30A9 SLC33A1 SLC35A1 SLC35A5 SLC35B1 SLC37A4 SLC38A10 SLC38A12 SLC39A1 SLC3A2 SLC44A4 SLC46A3 SLC4A3 SLC52A1 SLC6A1 SLC6A16 SLC6A8 SLC75A1 SLC7A1 SLC7A4 SLC8A2 SLCO1A2 SLCO2A1 SLIRP SLK SMAD2 SMAD4 SMARCC1 SMARCD2 SMC2 SMC4 SMG1 SMG9 SMO SNAP29 SNAP91 SNIP1 SNRNP40 SNRPA SNRPD3 SNRPF SNX17 SNX27 SNX6 SOD1 SOD3 SORBS3 SOS1 SOS2 SOX3 SOX4 SP3 SP4 SPATA20 SPATA7 SPDL1 SPEG SPG21 SPHK2 SPI1 SPIDR SPINT2 SPOCK3 SPON2 SPR SPRING1 SPTAN1 SPTBN1 SPTLC1 SPTSSA SQSTM1 SREBF1 SRP14 SRPRB SRPX2 SRR SRSF3 SRSF5 SRSF6 SRSF7 SSBP1 SSNA1 SSR1 SSR3 SSRP1 SST ST18 ST8SIA3 STAB1 STARD5 STARD7 STAT4 STC2 STIMATE STK17A STK24 STK25 STMN1 STMN3 STOM STOML2 STUB1 STX12 STX3 STX4 STXBP1 STXBP2 SUCLA2 SUCLG1 SUGP1 SULT1A2 SUMO3 SUPT20H SUPV3L1 SUSD4 SUSD6 SUV39H1 SUZ12 SYNCRIP SYNJ2 SYNRG SYT13 TACC3 TACSTD2 TADA3 TAF10 TAF12 TAL1 TARS2 TASL TASOR TATDN2 TBC1D10B TBC1D4 TBKBP1 TBP TBX19 TCEA1 TCEAL4 TCERG1 TCF21 TCN1 TCTA TCTN3 TDP1 TDRD7 TDRKH TEF TEFM TEK TEKT2 TENT5A TEP1 TERF2IP TESC TESK1 TEX10 TEX14 TEX261 TFAM TFB2M TFDP1 TFF3 TFG TGFB1I1 TGFBI TGFBRAP1 THAP10 THBS1 THEM6 THTPA TIE1 TIMCC TIMM13 TIMM17A TIMM9 TIMP1 TINF2 TIPIN TJP1 TK1 TKT TLCD3A TLK2 TM4SF1 TM9SF2 TMCO1 TMED10 TMED2 TMED3 TMEM106C TMEM109 TMEM11 TMEM135 TMEM140 TMEM151B TMEM158 TMEM177 TMEM183A TMEM187 TMEM208 TMEM222 TMEM258 TMEM33 TMEM39B TMEM50B TMEM59 TMEM8B TMEM97 TMEM9B TMPO TMPRSS2 TMX1 TNF TNFRSF11A TNFRSF4 TNFSF15 TNIK TNIP1 TNIP2 TNNI3 TNS1 TNS2 TOLLIP TOMM22 TOMM40 TOMM70 TOP1 TOP2A TOP2B TOPORS TP53BP2 TP73 TPGS2 TPM1 TPM2 TPM4 TPR TPX2 TRA2B TRAF2 TRAF3IP3 TRAF4 TRAIP TRAM2 TRAPPC12 TRAPPC3 TRAPPC6A TRAT1 TREM2 TREX2 TRIAP1 TRIB1 TRIB3 TRIM15 TRIM2 TRIM28 TRIM3 TRIM31 TRIM33 TRIM44 TRIM45 TRIM46 TRIM62 TRIP13 TRMT112 TRMT1L TRO TROAP TRPC4 TRPM1 TSC22D2 TSFM TSPAN14 TSPAN2 TSPAN3 TSPAN31 TSPAN6 TSPOAP1 TSPYL5 TTC31 TTLL3 TTLL7 TTPAL TUBA1A TUBA1B TUBA4A TUBB2A TUBB3 TUBB6 TUBG1 TUBG2 TUG1 TWIST1 TXK TXLNA TXN TXN2 TXNDC9 TXNIP TXNL1 TXNRD1 TYK2 TYMS TYW1 U2AF2 UBAP2L UBE2A UBE2K UBE2L6 UBE2N UBE2S UBE2Z UBE3C UBE4A UBIAD1 UBL4A UBL5 UBP1 UBR5 UBR7 UCHL1 UCHL3 UCHL5 UCK2 UCP3 UEVLD UFM1 UFSP2 UGDH UGP2 ULK1 UNC13A UNC45A UNG UPF2 UPF3B UQCR10 UQCRB UQCRC1 USB1 USO1 USP16 USP22 USP33 USP36 USP4 USP48 USP5 USP7 UTP14A UTP18 UXT VAC14 VAPB VASH1 VAT1 VCP VDAC1 VDAC3 VGLL4 VIM VIPAS39 VOPP1 VPS13A VPS26A VPS33A VPS35 VPS41 VPS45 VPS4A VPS72 VRK1 VRK3 VSIG4 VTI1B WAPL WARS1 WASF3 WASHC4 WBP4 WDCP WDR1 WDR12 WDR18 WDR19 WDR41 WDR43 WDR44 WDR59 WDR6 WDR7 WDR74 WDR82 WHRN WNT6 WSB2 WWP1 XAF1 XBP1 XPNPEP3 XPO1 XPO7 XYLT2 YAP1 YBX3 YIF1A YIPF1 YIPF4 YIPF6 YKT6 YLPM1 YME1L1 YOD1 YPEL5 YTHDF2 YTHDF3 YWHAB YWHAQ ZBP1 ZBTB11 ZBTB17 ZBTB33 ZBTB38 ZBTB43 ZBTB7B ZC2HC1A ZC3H3 ZC3H7B ZC4H2 ZCCHC10 ZCCHC24 ZEB2 ZFYVE9 ZMYM1 ZMYM2 ZNF10 ZNF106 ZNF117 ZNF132 ZNF133 ZNF135 ZNF146 ZNF154 ZNF16 ZNF165 ZNF212 ZNF224 ZNF24 ZNF248 ZNF250 ZNF253 ZNF254 ZNF277 ZNF282 ZNF302 ZNF385D ZNF394 ZNF408 ZNF419 ZNF44 ZNF440 ZNF442 ZNF550 ZNF576 ZNF593 ZNF623 ZNF638 ZNF646 ZNF654 ZNF671 ZNF675 ZNF692 ZNF74 ZNF75D ZNF770 ZNF839 ZNHIT3 ZSCAN12 ZSCAN16 ZW10 ZYX
